Paper: PMC7950210
Gene lists read by software from the paper's tables and supplementary files (Rummagene). Names were converted to human gene symbols, whatever the organism studied; row order is not kept.

Column: mmc6.xlsx-volcano_AB_Median-Unnamed_1
Caption: Supplemental Table S5
Genes (230): A1BG, ABAT, ABCC3, ABHD11, ACAD8, ACE, ADIPOQ, AFM, AGER, AGRN, AGT, AHCYL2, AHSG, AHSP, ALDH18A1, ALPL, AMBP, ANK1, ANXA3, ANXA8L1, APOA1, APOA2, APOB, APOC2, APOC3, APOM, ARMCX3, AZU1, BCAM, BPGM, BST2, BZW2, C16orf89, C3, C4A, C4B, C6, C8B, C8G, CA1, CA2, CA4, CAMP, CAT, CAV1, CAV2, CAVIN1, CAVIN2, CD109, CD36, CD38, CD55, CD93, CDH13, CDH5, CEACAM8, CFB, CFH, CFI, CLEC14A, CLEC3B, CLIC5, CNRIP1, COL6A1, COL6A2, COL6A6, CPB2, CPN2, CRYAB, CRYM, CSPG4, DCN, DEFA3, DHCR24, DPP4, DYSF, EFNB1, EHD1, EHD2, EHD3, EHD4, ELANE, EPB41L5, EPB42, ERGIC2, ESAM, ESRP1, F12, F2, F9, FABP4, FCN3, FEN1, FGA, FGB, FGG, FHL1, FHL2, FKBP11, FUCA1, GALNT7, GATM, GC, GDE1, GFPT1, GLB1, GNAQ, GNPNAT1, GOLM1, GPM6A, GPRC5A, HBD, HBG1, HBQ1, HP, HPR, HPX, HRG, HSPA12B, ICAM2, IGFALS, ITGA3, ITIH1, ITIH2, ITIH3, ITIH4, KANK3, KLKB1, KNG1, KRT4, LCN2, LIG3, LIMS2, LTF, MANBA, MAPK13, MB, MCAM, MME, MMP8, MMP9, MMRN2, MPO, MRPL37, MRPL38, MSI2, MYH14, MYO1C, MYO6, NDUFAF4, NEBL, NES, NID1, NLN, NUP43, OCIAD2, OGN, OLFML1, ORM1, ORM2, PALM2AKAP2, PBXIP1, PC, PCDH1, PDXDC1, PECAM1, PGM5, PLG, PMM2, PODXL, POLDIP2, PON1, PON3, PROS1, PRPF4, PRTN3, PRX, PTBP3, PYCR1, RAB4A, RALA, RASIP1, RCC1, RDX, RNMT, RRAS, S100A10, S100A12, S100A14, S100A3, S100A4, S100A8, S100A9, S100B, SAA4, SDSL, SEPHS2, SERPINA4, SERPINA6, SERPINA7, SERPINC1, SERPIND1, SFN, SFTPA1, SH3PXD2B, SIL1, SLC25A10, SLC2A1, SLC44A2, SLC4A1, SLCO2A1, SMPDL3B, SOD3, SPARCL1, SPTA1, SPTB, STK39, SULT1A3, SYAP1, TDRKH, TF, THBD, TIMP1, TJP1, TMEM256, TRAP1, TTR, TUBB3, UQCC2, ZFPL1

Column: mmc7.xlsx-volcano_CD_Median-Unnamed_1
Caption: Supplemental Table S6
Genes (439): A1BG, A2M, AARSD1, ABCA3, ABCA8, ABCC3, ABCF2, ABHD11, ABHD12, ABI3BP, ACAD8, ACADL, ACBD3, ACE, ACOT7, ADAM10, ADH1B, ADI1, ADIPOQ, AFM, AGER, AGT, AGTRAP, AHNAK, AHSG, AHSP, AKAP12, ALAD, ALB, ALDH18A1, ALDH3B1, ALG5, AMACR, AMBP, ANK1, ANKRD22, ANO6, ANXA3, ANXA8L1, AOC3, AP1M2, APOA1, APOA2, APOB, APOC1, APOC2, APOC3, APOD, APOM, AQP1, AQP4, ARFGAP3, ASCC3, ASNS, ATAD3A, B4GALT1, BAIAP2L1, BCAM, BCAT1, BGN, BLVRB, BPGM, BST1, BST2, BZW2, C3, C4A, C4B, C4BPB, C5, C6, C7, C8A, C8B, C8G, CA1, CA2, CA3, CA4, CASP3, CAT, CAV1, CAV2, CAVIN1, CAVIN2, CAVIN3, CD109, CD200, CD36, CD55, CD5L, CD81, CD82, CD93, CDH13, CDH5, CES1, CFB, CFD, CFI, CFL2, CKB, CLDN18, CLEC14A, CLEC3B, CLIC2, CLIC3, CLIC5, CLU, CNRIP1, COA3, COL6A1, COL6A2, COL6A3, COL6A6, CPA3, CPD, CPN2, CRABP2, CRTAP, CRYAB, CSNK2A1, CSPG4, CSRP1, CST3, CSTF1, CTSG, DAG1, DCN, DDX18, DES, DHTKD1, DNAJA3, DPAGT1, DPY19L1, DPYD, DPYSL2, DTX3L, DYSF, EFNB1, EHD1, EHD2, EHD3, EHD4, EIF2B3, ELANE, EML1, ENPEP, EPB41, EPB41L5, EPB42, ERGIC2, ESAM, F11R, F12, F2, F9, FABP4, FBXO7, FCGR1A, FCN3, FDXR, FEN1, FERMT2, FGA, FGB, FGG, FHL1, FHL2, FKBP11, FUCA2, FUT8, GALNS, GALNT1, GALNT2, GALNT7, GC, GFPT1, GLA, GLB1, GLIPR2, GMPR, GNA11, GNAI1, GNAQ, GNG11, GNPNAT1, GOLGA5, GOLGB1, GOLM1, GOLM2, GPD1, GPM6A, GPRC5A, GPX3, GSDME, H3-3A, HAT1, HBA1, HBB, HBD, HBG1, HBQ1, HCCS, HMGB3, HP, HPR, HPX, HRG, HSPA12B, HSPB6, ICAM2, IGFALS, IL18, IL4I1, ILK, INPP4B, IRF2BPL, ITGA1, ITGA3, ITGA6, ITGB1, ITIH1, ITIH2, ITIH3, ITIH4, KANK2, KANK3, KIAA2013, KLKB1, KNG1, KRT4, LAMB2, LIMCH1, LIMS2, LLGL2, LMO7, LRG1, LSAMP, LUM, MAOB, MAPK13, MB, MCAM, MCEE, MCM2, MCM3, MCM4, MCM6, MCM7, METTL1, MGAT1, MME, MMRN2, MRPL38, MRPL4, MRPL46, MRPL50, MRPS22, MRPS23, MRPS35, MSI2, MTSS1, MX2, MYADM, MYO1C, MYO1E, MYO6, NAA25, NDRG2, NEBL, NES, NHERF2, NID1, NLN, NNMT, NSUN2, NT5C2, NUDCD3, NUP210, OAT, OCIAD2, OGN, OLFML1, OLFML3, OPLAH, ORM1, OS9, OVCA2, P3H1, P3H3, P4HA1, PALD1, PALM2AKAP2, PARVA, PBXIP1, PC, PCDH1, PCYOX1, PDIA4, PDLIM2, PDXDC1, PECAM1, PGLYRP2, PGM2L1, PGM5, PHF5A, PIGT, PITRM1, PLCD1, PLG, PLOD1, PLOD2, PLVAP, PODXL, POLDIP2, PON1, PPM1F, PPP1R14A, PPP4R3B, PRDX2, PRELP, PROS1, PRPF4, PRX, PSAT1, PSPH, PYCR1, PYCR2, RALA, RASIP1, RBM15, RBP4, RCN3, RDX, RHD, RNF213, RPL28, RPL35, RPS11, RPS13, RPS6, RRAS, RRP12, S100A10, S100A14, S100A3, S100A4, S100B, SAA4, SCEL, SDF2L1, SEC24A, SEC24D, SERPINA1, SERPINA4, SERPINA6, SERPINA7, SERPINC1, SERPIND1, SERPINF2, SERPING1, SFTPA1, SFTPC, SGPL1, SHMT2, SIL1, SLC12A7, SLC16A3, SLC25A10, SLC2A1, SLC44A2, SLC4A1, SLCO2A1, SMPDL3B, SNTB2, SOAT1, SOD3, SORBS3, SPARCL1, SPATS2L, SPCS1, SPINT1, SPON1, SPTA1, SPTAN1, SPTB, SRPRB, STK3, STK39, STOM, STX11, STXBP1, SULT1A1, SULT1A3, SUSD2, SYAP1, SYVN1, TBL2, TDRD7, TF, THBD, THBS2, TIMP1, TJP1, TJP2, TM9SF1, TMCO1, TMED1, TMED3, TMEM165, TMEM256, TMOD1, TNC, TNS1, TNXB, TPBG, TPMT, TPPP, TPPP3, TPSAB1, TRAP1, TRMT10C, TSPAN14, TSPAN4, TTR, TUBA1C, TUBB3, UACA, UBL4A, USP10, UTRN, VPS53, VTN, VWF, WDR11, YARS2, ZFPL1, ZFR

Column: mmc5.xlsx-volcano_AC_Sig-Unnamed_2
Caption: Supplemental Table S4
Genes (192): ABCA8, ADGRF5, ADH1B, AGR3, AK1, AK4, ALG13, ANKRD22, ANKS1A, AOC3, AOX1, AQP1, AQP4, ASCC3, ASNS, C1orf116, CA1, CA2, CAV1, CAV2, CAVIN2, CAVIN3, CCDC90B, CD302, CD34, CES1, CGNL1, CHI3L1, CKB, CLC, CLEC14A, CLIC3, CLIC5, CMA1, COL1A1, COL3A1, COL6A1, COLEC12, COMMD7, COQ5, COXFA4L3, CPA3, CPQ, CRADD, CTIF, DDX60, DLG3, DNAJC1, DNAJC7, DPT, DSG2, DSP, DTX3L, DTYMK, DYM, EHD2, ERO1A, F9, FBLN5, FCGR1A, FCGR3A, FEN1, FHL1, FKBP10, GALC, GALNT1, GALNT6, GDE1, GMPR, GNAI1, GNG2, GOSR1, GPX8, GRAP2, H2AC6, H2AZ2, H3-3A, HAT1, HBG1, HDDC3, HLA-B, HLA-DPA1, HMCN1, HPGDS, IGF2BP2, IL4I1, ISG15, ITGA8, ITGA9, ITPR1, KIAA1217, KPNA2, LAD1, LAMB3, LGALSL, LIMCH1, LIMD1, LRRC15, LSAMP, LTBP2, LTBP4, MAB21L4, MAN2A1, MAN2B2, MAOB, MARCKSL1, MCM2, MCM3, MCM4, MCM5, MCUB, MECP2, MFAP4, MRPL16, MRPL47, MRPS30, MTHFD1L, NADSYN1, NAMPT, NCALD, NEK7, NFIC, NFIX, NHERF2, OAT, OCIAD2, P3H1, P4HA1, P4HA2, PALM, PAPLN, PDCL3, PDLIM2, PDLIM4, PEX14, PFKP, PGM2L1, PGM5, PIP4P1, PLOD1, PLOD2, PLPP3, PLSCR4, PODN, PPP1R14A, PSPH, PTPMT1, RBBP5, RGN, RMDN2, RNF213, RPAP3, RRAS2, SCN7A, SEC24A, SELENBP1, SEMA4B, SEPTIN4, SFTPC, SGPL1, SHMT2, SLC12A7, SLC16A3, SNF8, SPARCL1, SPON1, SPTBN2, SSC5D, SSU72, STAB2, STAT1, SULT1A3, SUSD2, SYNE3, TDRD7, TERF2IP, THBD, TMEM119, TMOD2, TNC, TNS2, TNXB, TP53I11, TPBG, TPPP, TPPP3, TPSAB1, TSPAN4, TUBB3, VWF, WBP11, ZC3H15

Column: mmc14.xlsx-184_gene_survival_analysis-Gene
Caption: Supplemental Table S13
Genes (181): ABCA8, ADGRF5, ADH1B, AGR3, AK1, ALG13, ANKRD22, ANKS1A, AOC3, AOX1, AQP1, AQP4, ASCC3, ASNS, C1orf116, CA1, CA2, CAV1, CAV2, CAVIN2, CAVIN3, CCDC90B, CD302, CD34, CES1, CGNL1, CHI3L1, CKB, CLC, CLEC14A, CLIC3, CLIC5, CMA1, COL1A1, COL3A1, COL6A1, COLEC12, COMMD7, COQ5, CPA3, CPQ, CRADD, CTIF, DLG3, DNAJC1, DNAJC7, DPT, DSG2, DSP, DTX3L, DTYMK, DYM, EHD2, ERO1A, F9, FBLN5, FCGR1A, FEN1, FHL1, FKBP10, GALC, GALNT1, GALNT6, GDE1, GMPR, GNAI1, GNG2, GOSR1, GPX8, GRAP2, H2AZ2, H3-3A, HAT1, HBG1, HDDC3, HLA-DPA1, HMCN1, HPGDS, IL4I1, ISG15, ITGA8, ITGA9, ITPR1, KPNA2, LAD1, LGALSL, LIMCH1, LIMD1, LRRC15, LSAMP, LTBP2, LTBP4, MAB21L4, MAN2A1, MAN2B2, MAOB, MARCKSL1, MCM2, MCM3, MCM4, MCM5, MCUB, MECP2, MFAP4, MRPL16, MRPL47, MRPS30, MTHFD1L, NAMPT, NCALD, NEK7, NFIC, NFIX, NHERF2, OAT, OCIAD2, P3H1, P4HA1, P4HA2, PALM, PAPLN, PDCL3, PDLIM2, PDLIM4, PFKP, PGM2L1, PGM5, PIP4P1, PLOD1, PLOD2, PLPP3, PLSCR4, PODN, PPP1R14A, PSPH, PTPMT1, RBBP5, RGN, RMDN2, RNF213, RPAP3, RRAS2, SCN7A, SEC24A, SELENBP1, SEMA4B, SEPTIN4, SFTPC, SGPL1, SHMT2, SLC12A7, SLC16A3, SNF8, SPARCL1, SPON1, SPTBN2, SSC5D, SSU72, STAB2, STAT1, SULT1A3, SUSD2, SYNE3, TDRD7, TERF2IP, THBD, TMEM119, TMOD2, TNC, TNS2, TNXB, TP53I11, TPBG, TPPP, TPPP3, TPSAB1, TSPAN4, TUBB3, VWF, WBP11, ZC3H15
